Paper: PMC4719567
Source: Rummagene, which extracts columns of genes from supplementary tables. Genes are given as human symbols even where the study used another organism, and not in the table's order.

Column: v1.xml-Table_1-TLR
Genes (10): TLR6, TLR2, TLR3, TLR9, TLR7, TLR1, TLR8, TLR5, TLR10, TLR4
